Paper: PMC7617057
Source: Rummagene, which extracts columns of genes from supplementary tables. Genes are given as human symbols even where the study used another organism, and not in the table's order.

Column: EMS83777-supplement-Supplementary_Information_SI_1.xlsx-human_DDX-NAME
Genes (31): DDX19A, DDX5, DDX59, DDX28, DDX6, DDX31, DDX3Y, DDX27, DDX25, DDX41, DDX18, DDX24, DDX49, DDX43, DDX23, DDX20, DDX54, DDX50, DDX51, DDX47, DDX46, DDX56, DDX52, DDX17, DDX55, DDX42, DDX1, DDX10, DDX3X, DDX21, DDX53
